Paper: PMC10265524
Gene lists read by software from the paper's tables and supplementary files (Rummagene). Names were converted to human gene symbols, whatever the organism studied; row order is not kept.

Column: fmolb-10-1170026.pdf-4-Target_gene_s
Genes (6): CDKN1A, CADM1, PDCD4, CDKN2A, RUNX3, CDKN2B
